Paper: PMC13524637
Gene lists read by software from the paper's tables and supplementary files (Rummagene). Names were converted to human gene symbols, whatever the organism studied; row order is not kept.

Column: v1.xml-Table_4-Unnamed_0
Genes (40): IL1R1, BIRC3, CXCL2, CREB3L1, PGM3, IL1RAP, CDKN1A, CDKN1C, CSF2RA, SELE, COL4A1, TNFAIP3, FADS1, PNP, IGF1, GLUL, DUSP4, LDLR, FN1, UPP1, COL3A1, ANGPT2, TNC, LPIN1, PFKP, MAT2A, LEPR, SFRP4, RELT, NAMPT, ATP1B3, ITK, IRS1, COL1A1, TRAF1, THBS1, GADD45B, CCL2, ITGAM, RELB
